Paper: PMC4543046
Source: Rummagene, which extracts columns of genes from supplementary tables. Genes are given as human symbols even where the study used another organism, and not in the table's order.

Column: mmc2.xlsx-H_sapiens-Genes_w_Q-rich_repeats
Caption: Finder (Benson, 1999). We find that 14%–20% of eukaryotic genes are enriched in TRs (**Table S1**)  Table S1. Genome-Scale Analysis of the Occurrence of Q-Rich Repeats in Various Eukaryotic Organisms, Related to Figure 1TRs of nine or more units were first extracted from the genomes of S. cerevisiae, D. melanogaster, D. rario, M. musculus, and H. sapiens. From this list, we subsequently extracted Q-rich repeats, defined as repeats with at least 85% of glutamines in the translated sequence. Systematic gene names are given
Genes (54): MAGI1, POU6F2, ZNF384, CREBBP, MEF2A, PHC1, ATXN1, DCP1B, DENND4B, CHERP, RAI1, FAM171B, C9orf43, RUNX2, VEZF1, TFCP2, ATXN2, MED12, ARID3B, SIK3, NCOA3, MAMLD1, NFAT5, ATXN3, NCOR2, FOXP2, ARID1B, AAK1, TNS1, TMEM229A, EP400, ST6GALNAC5, MAML3, DLX6, THAP11, PRDM10, MN1, USF3, POU3F2, NUMBL, LIN7A, ATN1, NCOA6, R3HDM2, CELF3, ZFHX3, CACNA1A, SATB1, HTT, TSC22D1, BMP2K, KMT2D, TBP, MAML2
